Paper: PMC7102748
Source: Rummagene, which extracts columns of genes from supplementary tables. Genes are given as human symbols even where the study used another organism, and not in the table's order.

Column: main.nxml--Gene
Caption: or bioinformatics analysis, have revealed several genes associated with severe influenza (Figure 2 and **Table 1**)  Host genes associated with severe influenza virus in humansIFITM3IRF7SERPINE1TMRPSS2LGALS1MBL2SFTPA2SFTPBCD55C1QBPFCGR2ACPT2TNFIL-1A, IL-1BTLR3KIRCCR5RPAIN
Genes (15): IFITM3, LGALS1, CCR5, TLR3, C1QBP, FCGR2A, CPT2, SFTPB, MBL2, SFTPA2, SERPINE1, IRF7, RPAIN, TNF, CD55
